Gene lists read by software from the paper's tables and supplementary files (Rummagene). Names were converted to human gene symbols, whatever the organism studied; row order is not kept.

Genes (255): ACTA2 ADCY8 ADGRV1 ADORA1 AKAP19 ALDH3A1 ANXA3 APOB AQP5 ARG1 ARHGEF38 ASPM ATP1A1 ATP1B1 ATP2A3 ATP6V0A4 ATP6V1B1 B3GALT5 BCAS1 BMP6 C1orf115 C9orf152 CADPS2 CAMK2N1 CCDC8 CD83 CDCA5 CDH11 CEACAM1 CEACAM6 CEP55 CFTR CGNL1 CHD9NB CHKA CHRM3 CKMT2 CLCA4 CLDN10 CLDN7 CLDN8 CLGN CLIC5 CLIC6 CRACR2A CRISPLD1 CX3CL1 CXCL8 DIAPH3 DMD DNAH5 DNALI1 DNER DSG2 DTNB DYRK3 DZIP1 E2F1 EDAR ELAPOR1 ELF3 ELF5 ENTREP1 EPCAM EPHA7 ESRRG ETV1 EXO1 F5 FCGR3B FGF1 FN3K FNBP1L FOLR1 FUT3 FUT9 FZD1 GABRP GALNT17 GALNT7 GLS GMDS GNG7 GPAT2 GPC4 GPC6 GPR12 GPR143 GPR160 GRIA2 GUCY1A1 H1-5 H2AC13 H2AC14 H2AC16 H2BC11 H2BC12 H2BC13 H2BC14 H2BC17 H2BC3 H2BC9 H3C11 H3C14 H3C15 H3C2 H3C7 HASPIN HIF1A IL1RAPL2 INHBA INHBB IQGAP2 ITPR1 ITPRID1 JUN KCNG3 KCNK5 KCNN4 KDR KIAA1549 KRT18 KRT19 KRT7 KRT8 LDLRAD4 LGALS7 LMX1B MAP6 MAP7D2 MAPK4 MAT1A MATN3 MDK MELK MELTF MFSD12 MGAT3 MKI67 MMP7 MPPED2 MRAS MUC5B MUC7 MUCL1 MYBPC1 MYEF2 MYH11 MYH3 MYLK MYO5C NAALADL2 NALCN NBEA NCALD NECAB1 NEDD4L NOSTRIN NRG3 NUSAP1 NWD2 P3R3URF-PIK3R3 PADI2 PCSK2 PDE5A PDE9A PDK3 PEG10 PEG3 PI15 PLA2R1 PLCB1 PLCB4 PLCH1 PLEKHS1 PMEL POGLUT2 PPARGC1A PPP1R1B PPP1R9A PRICKLE1 PRKAA2 PROM1 PRR15L PRSS3 PTPRT QRICH2 RAB3C RARB RASGRF2 RASGRP3 RBP7 RHOD RHPN2 RNF150 RNF152 RNF207 RP1 RPL39L RUNX1 S100A1 S100A14 S100P SEMA3G SERHL2 SERPINA3 SFRP1 SHANK2 SHF SHROOM3 SIX4 SLC12A2 SLC14A1 SLC24A5 SLC26A2 SLC2A4 SLC60A1 SNORC SORL1 SOX9 SPP1 SPRR1B STAC2 STAT4 STC1 STK39 SUPT3H SYNM TBC1D30 TBC1D9 TBX3 TEAD2 TESC TET1 TFCP2L1 THBS1 TINAGL1 TM4SF1 TMC4 TMEM213 TMEM52B TMEM8B TMPRSS2 TPM2 TRIM9 TRPM1 TTC6 TTYH1 TYRP1 UNC5C VTCN1 WFDC3 ZNF135 ZNF208 ZNF594
Column: 10020_2025_1148_MOESM2_ESM.xlsx-Table_S2-Table_S2_DEGs_in_skin_RNA-seq_analyses_Log2_of_Fold-changes_P_values_and_False-Discovery-Rate_FDR_values_are_displayed

Genes (254): ACTA2 ADCY8 ADGRV1 ADORA1 AKAP19 ALDH3A1 ANXA3 APOB AQP5 ARG1 ARHGEF38 ASPM ATP1A1 ATP1B1 ATP2A3 ATP6V0A4 ATP6V1B1 B3GALT5 BCAS1 BMP6 C1orf115 C9orf152 CADPS2 CAMK2N1 CCDC8 CD83 CDCA5 CDH11 CEACAM1 CEACAM6 CEP55 CFTR CGNL1 CHKA CHRM3 CKMT2 CLCA4 CLDN10 CLDN7 CLDN8 CLGN CLIC5 CLIC6 CRACR2A CRISPLD1 CX3CL1 CXCL8 DIAPH3 DMD DNAH5 DNALI1 DNER DSG2 DTNB DYRK3 DZIP1 E2F1 EDAR ELAPOR1 ELF3 ELF5 ENTREP1 EPCAM EPHA7 ESRRG ETV1 EXO1 F5 F8A1 FCGR3B FGF1 FN3K FNBP1L FOLR1 FUT3 FUT9 FZD1 GABRP GALNT17 GALNT7 GLS GMDS GNG7 GPAT2 GPC4 GPC6 GPR12 GPR143 GPR160 GRIA2 GUCY1A1 H1-5 H2AC13 H2AC14 H2AC16 H2BC11 H2BC12 H2BC13 H2BC14 H2BC17 H2BC3 H2BC9 H3C11 H3C14 H3C15 H3C2 H3C7 HASPIN HIF1A IL1RAPL2 INHBA INHBB IQGAP2 ITPR1 ITPRID1 JUN KCNG3 KCNK5 KCNN4 KDR KIAA1549 KRT18 KRT19 KRT7 KRT8 LDLRAD4 LGALS7 LMX1B MAP6 MAP7D2 MAPK4 MAT1A MATN3 MDK MELK MELTF MFSD12 MGAT3 MKI67 MMP7 MPPED2 MRAS MUC5B MUC7 MUCL1 MYBPC1 MYEF2 MYH11 MYH3 MYLK MYO5C NAALADL2 NALCN NBEA NCALD NECAB1 NEDD4L NOSTRIN NRG3 NUSAP1 NWD2 PADI2 PCSK2 PDE5A PDE9A PDK3 PEG10 PEG3 PI15 PLA2R1 PLCB1 PLCB4 PLCH1 PLEKHS1 PMEL POGLUT2 PPARGC1A PPP1R1B PPP1R9A PRICKLE1 PRKAA2 PROM1 PRR15L PRSS3 PTPRT QRICH2 RAB3C RARB RASGRF2 RASGRP3 RBP7 RHOD RHPN2 RNF150 RNF152 RNF207 RP1 RPL39L RUNX1 S100A1 S100A14 S100P SEMA3G SERHL2 SERPINA3 SFRP1 SHANK2 SHF SHROOM3 SIX4 SLC12A2 SLC14A1 SLC24A5 SLC26A2 SLC2A4 SLC60A1 SNORC SORL1 SOX9 SPP1 SPRR1B STAC2 STAT4 STC1 STK39 SUPT3H SYNM TBC1D30 TBC1D9 TBX3 TEAD2 TESC TET1 TFCP2L1 THBS1 TINAGL1 TM4SF1 TMC4 TMEM213 TMEM52B TMEM8B TMPRSS2 TPM2 TRIM9 TRPM1 TTC6 TTYH1 TYRP1 UNC5C VTCN1 WFDC3 ZNF135 ZNF208 ZNF594
Column: 10020_2025_1148_MOESM2_ESM.xlsx-Table_S2-Unnamed_1

Genes (1591): A2M A4GALT ABCA3 ABCA4 ABCA6 ABCA8 ABCA9 ABCB5 ABCC9 ABHD12B ABI3BP ABL1 ABLIM1 ABLIM3 ABTB3 ACACB ACAN ACAT2 ACE ACER3 ACOX2 ACP6 ACR ACSL1 ACSM5 ACTBL2 ACVRL1 ADA ADAM12 ADAM19 ADAM33 ADAMTS1 ADAMTS10 ADAMTS12 ADAMTS2 ADAMTS5 ADAMTS6 ADAMTS7 ADAMTS9 ADAMTSL4 ADCY1 ADCY5 ADGRA2 ADGRE5 ADGRF4 ADGRF5 ADH1A ADH1B ADH5 ADIPOQ ADRA2A ADRA2B AEBP1 AFAP1L1 AFF2 AFF3 AGAP1 AGPAT4 AGTR1 AHR AK4 AK7 AKAP12 AKNA AKR1B1 ALDH1A1 ALDH1L2 ALDOC ALPK3 AMOT AMOTL2 AMPH ANGPTL1 ANGPTL2 ANGPTL7 ANK1 ANK2 ANK3 ANKRD22 ANKRD6 ANOS1 ANPEP ANTXR1 ANTXR2 ANXA5 ANXA6 ANXA8 ANXA8L1 AOC3 AOX1 AP1M2 APBB1IP APLNR APOBEC3C APOL1 APOL2 APOL3 APOL6 APOLD1 AQP1 AQP9 AR ARAP1 ARAP2 ARAP3 ARHGAP18 ARHGAP21 ARHGAP22 ARHGAP4 ARHGAP40 ARHGAP45 ARHGAP6 ARHGAP9 ARHGEF10 ARHGEF17 ARHGEF2 ARHGEF25 ARHGEF28 ARHGEF40 ARHGEF6 ARID5A ARL4C ARL5A ARMCX1 ARMCX2 ARMCX3 ARPC1B ARSB ART4 ASAH2 ASAH2B ASPHD2 ASPN ASTL ATN1 ATOX1 ATP10A ATP13A4 ATP1B2 ATP2C2 ATP6V1C2 ATP7A ATP8B2 ATP8B4 AVPR1A AXL B3GALT5 BACE1 BAG2 BASP1 BATF3 BBOX1 BBS1 BCAR3 BCL2A1 BCL6B BCORL1 BGN BHMT2 BICC1 BIN1 BMERB1 BMP1 BNC2 BRI3BP BSN BST2 BTBD19 BTC BTNL9 C11orf96 C17orf58 C1QA C1QB C1QC C1QTNF1 C1QTNF2 C1QTNF3 C1QTNF5 C1R C1RL C1S C1orf116 C1orf210 C2 C3 C3orf52 C5orf46 CACNA1C CACNA1G CACNA2D4 CALD1 CALHM2 CALHM4 CALHM5 CALM3 CALN1 CALU CAMK1 CAPN2 CAPN5 CAPNS1 CARD11 CARD6 CASP14 CAVIN1 CAVIN2 CAVIN3 CBX6 CC2D2A CCDC102B CCDC136 CCDC149 CCDC28B CCDC57 CCDC69 CCDC71L CCDC80 CCDC92 CCL13 CCL21 CCL8 CCN1 CCN2 CCN4 CCN5 CCND2 CCSAP CD14 CD163 CD209 CD248 CD276 CD34 CD37 CD4 CD53 CD63 CD68 CD81 CD84 CD93 CD99 CD99L2 CDC25B CDH5 CDH6 CDK15 CDK7 CDKN1C CDS1 CDYL2 CEACAM5 CELF2 CENPU CEP112 CEP126 CEP170 CEP295NL CERCAM CERS3 CES1 CES5A CFB CFD CGNL1 CH25H CHAC1 CHD3 CHIT1 CHMP4C CHN2 CHRD CHRFAM7A CHST11 CHSY3 CIITA CILP CILP2 CKMT1A CKMT1B CLDN1 CLDN4 CLDN5 CLEC12A CLEC14A CLEC3B CLIC2 CLIC3 CLIP2 CLIP3 CLMP CLPX CLSTN3 CLU CLVS1 CMA1 CMBL CMKLR1 CMTM3 CNKSR2 CNRIP1 CNTLN CNTN3 CNTN4 CNTNAP1 COBL COCH COL11A1 COL12A1 COL13A1 COL14A1 COL15A1 COL16A1 COL1A1 COL1A2 COL3A1 COL4A1 COL4A2 COL4A4 COL5A1 COL5A2 COL6A1 COL6A2 COL6A3 COL6A5 COL6A6 COL8A2 COLEC12 COMP COQ2 CORO2B COTL1 COXFA4L2 CPE CPED1 CPNE2 CPNE8 CPQ CPZ CREB3L1 CREB3L2 CREB5 CRISPLD2 CRTC1 CRYL1 CSF1 CSGALNACT1 CSKMT CSRNP1 CSRNP3 CSTA CTHRC1 CTSG CTSK CTSL CTSO CTSS CTSZ CUEDC1 CWH43 CXCL12 CXCL9 CYBA CYBB CYBRD1 CYP2U1 CYP39A1 CYP4V2 CYS1 CYTH4 CYYR1 DAAM1 DAAM2 DAB2 DACH1 DACT1 DAGLA DAPP1 DBN1 DCHS1 DCLK1 DCLK2 DCN DCTN3 DDR2 DDT DDX31 DEFB1 DENND2A DENND2B DENND2C DENND5A DENND5B DEPP1 DGAT2 DHCR24 DHCR7 DHFR DIP2C DIXDC1 DKK2 DKK3 DLC1 DLG4 DLL4 DMPK DMXL2 DNAJC18 DNM1 DNMT3A DOCK11 DOCK2 DOK1 DOK2 DPEP2 DPP4 DPT DPYD DPYSL2 DPYSL3 DPYSL4 DSC1 DSE DSEL DSG1 DTX1 DTX3L DUSP8 DYNLL1 DYSF DZIP1 EBF1 EBF2 ECE1 ECM2 EDA2R EDNRB EEF1A2 EEF1AKMT4 EEIG2 EFEMP1 EFEMP2 EFHC2 EFHD2 EFNA3 EFNA4 EGLN2 EGLN3 EGR1 EHBP1L1 EHD2 EHD3 EIF2AK2 EIF4A2 ELAPOR2 ELK3 ELMO1 ELMOD1 ELN ELOVL1 ELOVL6 EMB EMID1 EMILIN1 EMILIN2 EMP3 EMX2 ENDOD1 ENDOU ENG ENPEP ENPP1 ENPP3 EPB41L1 EPB41L2 EPB41L3 EPB41L4B EPHA3 EPHB1 EPHB2 EPHX1 EPS8 ERG ESR1 ESRP1 ETS1 ETV5 ETV7 EVA1B EVC2 EXPH5 EYA4 F10 F13A1 FABP3 FABP9 FADS3 FAF1 FAM107A FAM114A1 FAM135A FAM149A FAM180A FAM180B FAM20A FAM20C FAM220A FAP FARP1 FASTKD4 FAT4 FBLN1 FBLN2 FBLN5 FBLN7 FBN1 FBXL7 FBXO17 FCGR2A FCGR2B FCGRT FERMT2 FERMT3 FES FEZ1 FGD5 FGF2 FGFR1 FGL2 FHIP1A FHL1 FIBIN FILIP1 FKBP10 FKBP9 FLNA FLNC FLOT1 FLOT2 FLT1 FLT4 FMNL1 FMNL3 FMOD FN1 FNDC1 FNDC3B FOXC2 FOXE1 FPR3 FSTL1 FSTL3 FTH1 FTL FUCA2 FUT4 FUT8 FXYD3 FYB1 FYN G0S2 GADD45B GALNT10 GALNT12 GALNT16 GALNT5 GALNT8 GASK1A GATA2 GBP1 GDE1 GDF10 GDF11 GDPD5 GFPT2 GFRA1 GFRA2 GGH GGT5 GGT6 GJA4 GJB5 GK GLI1 GLI2 GLIPR2 GLIS2 GLO1 GLRB GLT8D2 GNA12 GNAI2 GNG11 GNG2 GOLIM4 GOLM1 GPC3 GPHRB GPLD1 GPR183 GPRC5B GPRC5C GPRC5D GPX3 GPX8 GRAMD1A GRAMD1B GRAMD1C GRB10 GRHL1 GRIA3 GRID1 GRIN2A GSC GSDMD GSDME GSN GTF2F2 GUCY1A2 GUCY1B1 GXYLT2 GYPC H4C4 H4C6 HAND2 HAS2 HCLS1 HDAC9 HDC HECW1 HEG1 HELZ2 HEPH HEPHL1 HEYL HHIPL1 HIC1 HINT3 HLA-DMB HLA-DPA1 HLA-DPB1 HLX HMCN1 HMCN2 HMGCR HMGCS1 HNRNPA1L3 HOPX HOXA10 HOXB4 HRCT1 HS3ST4 HSD17B14 HSPA12B HSPB6 HSPB7 HSPG2 HTRA1 HTRA3 HVCN1 IARS2 ICAM1 IFFO1 IFI6 IFIT3 IGDCC4 IGF1 IGF2 IGFBP4 IGFBP5 IGFBP6 IGFBP7 IGFN1 IGSF10 IKBIP IKZF1 IL10RA IL17D IL17RD IL18 IL1R2 IL1RAPL1 IL1RN IL33R IL37 IL4R IL6ST ING1 INMT INPPL1 INSM1 IQCN IQSEC1 IRAG1 IRAK3 IRS1 ISG15 ISLR ITGA1 ITGA11 ITGA4 ITGA5 ITGA9 ITGAM ITGAX ITGB1BP1 ITGBL1 ITIH5 ITPKB ITPRIPL2 ITSN1 IVL JAM3 JAML JAZF1 JCAD JDP2 KANK2 KANK3 KATNAL1 KBTBD11 KCND1 KCND2 KCNJ8 KCNK1 KCNK7 KCNMB3 KCTD12 KCTD4 KCTD7 KDELR3 KDM8 KHDRBS3 KIAA1614 KIAA1755 KIF17 KIF21A KIF26A KIF5C KIF7 KIRREL1 KITLG KLC3 KLF2 KLF6 KLF7 KLF9 KRT23 KRT25 KRT26 KRT27 KRT28 KRT31 KRT32 KRT33A KRT33B KRT34 KRT35 KRT38 KRT39 KRT71 KRT74 KRT81 KRT82 KRT83 KRT85 KRT86 KRTAP1-1 KRTAP1-3 KRTAP1-5 KRTAP10-10 KRTAP10-11 KRTAP10-12 KRTAP10-2 KRTAP10-3 KRTAP10-5 KRTAP10-7 KRTAP10-9 KRTAP11-1 KRTAP12-1 KRTAP12-2 KRTAP16-1 KRTAP17-1 KRTAP19-1 KRTAP2-1 KRTAP2-2 KRTAP2-3 KRTAP2-4 KRTAP24-1 KRTAP26-1 KRTAP3-1 KRTAP3-2 KRTAP3-3 KRTAP4-1 KRTAP4-11 KRTAP4-12 KRTAP4-2 KRTAP4-3 KRTAP4-4 KRTAP4-5 KRTAP4-6 KRTAP4-7 KRTAP4-8 KRTAP4-9 KRTAP5-10 KRTAP5-2 KRTAP5-8 KRTAP9-2 KRTAP9-3 KRTAP9-4 KRTAP9-8 KRTAP9-9 KRTDAP LAIR1 LAMA2 LAMA4 LAMB2 LAMC1 LAMC2 LAMC3 LAPTM5 LASP1 LATS2 LCE1D LCE1E LCE2A LCE5A LCP2 LDB2 LGALS1 LGALS3BP LGALS7 LGALSL LGMN LGR5 LHCGR LHFPL2 LHFPL6 LIF LILRB4 LILRB5 LIMA1 LIMS2 LINGO4 LIPA LIPK LIX1L LMBRD2 LMO2 LMOD1 LNX1 LONRF3 LOX LOXL1 LOXL2 LOXL3 LOXL4 LPAR1 LPCAT1 LPIN2 LPL LRBA LRFN5 LRP1 LRP3 LRRC15 LRRC17 LRRC32 LRRC4C LRRC75A LRRC8E LRRK2 LRRN3 LRRN4CL LTBP1 LTBP3 LTBP4 LUM LVRN LY6D LY6G6D LYG2 LYL1 LYN LYPD2 LYPD6B LYVE1 LYZ MAB21L4 MACC1 MACROH2A2 MAFF MAGEH1 MAGI2 MAL MAL2 MAN1A1 MAN1C1 MAP1A MAP1B MAP1S MAP2 MAP3K12 MAP4K4 MAP7 MAP7D3 MARCO MARS2 MARVELD1 MASP1 MAST2 MBOAT2 MCAM MCRIP1 ME3 MEAF6 MED8 MEF2C MEF2D MEIS3 MEST MEX3B MFAP2 MFAP4 MFAP5 MFGE8 MFSD6 MICAL1 MITF MKX MME MMP16 MMP19 MMP2 MMP23B MMP9 MMRN1 MN1 MOB3A MOB3C MPDZ MPEG1 MPP7 MPZL3 MRC1 MRC2 MRGPRF MS4A2 MS4A7 MSMO1 MSRB3 MSX1 MT4 MTCL1 MUC15 MVP MXRA7 MXRA8 MYADM MYCT1 MYH10 MYL9 MYO15B MYO1C MYO1F MYO5B MYO7A MYOC MYOM1 NAA20 NBPF1 NCF4 NCKAP1L NCKAP5L NCOA7 NDFIP2 NDN NEB NEBL NECTIN3 NECTIN4 NEDD9 NEGR1 NES NEXN NFATC1 NFATC4 NFIL3 NGEF NHERF2 NHSL2 NIBAN1 NID1 NID2 NINL NIPAL1 NIPSNAP3A NLRP3 NME1-NME2 NME4 NMNAT2 NNMT NOL4L NOS3 NOTCH4 NOVA1 NPDC1 NPR1 NR1H3 NR2F2 NR4A3 NREP NRP1 NRP2 NRROS NRXN2 NT5E NTRK2 NTS NUMBL NXPH3 OAF OCIAD2 OCLN OLFML1 OLFML2B OLFML3 OPRL1 ORAI2 ORMDL2 OSBPL6 OSR1 OSR2 OXCT1 P3H1 P3H3 PACS2 PADI3 PALD1 PALLD PALM PALM2AKAP2 PAM PAPSS2 PARD3B PARM1 PARP10 PARP14 PARVA PCDH12 PCDH18 PCDHB12 PCDHB7 PCDHGC3 PCGF2 PCOLCE PCOLCE2 PCSK5 PDCD1LG2 PDE10A PDE1A PDE3A PDE3B PDE4A PDE4DIP PDE7B PDGFC PDGFD PDGFRA PDGFRB PDGFRL PDLIM7 PDPN PDZK1IP1 PDZRN3 PEAK1 PEAR1 PELI2 PERP PGAP6 PGGHG PGLYRP3 PGLYRP4 PGPEP1 PHACTR1 PHACTR2 PHC1 PHF19 PHLDB1 PI16 PID1 PIEZO2 PIK3CD PIK3CG PIK3R1 PIK3R5 PIP4K2A PIP5K1C PITPNC1 PIWIL4 PKD1L2 PKD2 PKDCC PKHD1L1 PKN1 PLA2G3 PLA2G4E PLA2G7 PLAC9 PLAUR PLBD2 PLCB2 PLCE1 PLCL1 PLCL2 PLEK PLEKHA1 PLEKHA4 PLEKHA6 PLEKHG2 PLEKHO1 PLIN1 PLIN3 PLPP3 PLSCR4 PLTP PLXDC1 PLXND1 PMEPA1 PNMA1 PODN POF1B POFUT2 POSTN PPCS PPDPF PPFIA2 PPM1H PPM1M PPP1R12B PPP1R14C PPP1R16B PPP1R18 PPP1R9B PRAF2 PRDM6 PRDM8 PRELP PREX1 PRG4 PRICKLE2 PRKG1 PRKG2 PRLR PROX1 PRPH PRR5 PRR9 PRRG3 PRRT2 PRRX1 PRSS12 PRSS3 PRTFDC1 PRUNE2 PSCA PSD3 PTGDS PTGER4 PTGFR PTGIS PTH1R PTN PTPN18 PTPN3 PTPN7 PTPRC PTPRG PTPRM PTPRS PXDC1 PXDN PXN PYCR1 PYDC1 RAB11A RAB11FIP2 RAB31 RAB32 RAB3B RAB3IL1 RAB3IP RAB44 RAB6B RAC2 RADIL RAI2 RAPGEF3 RAPGEF4 RASA3 RASGRP1 RASL11A RASSF2 RASSF8 RBMS3 RBP1 RBPMS RCN1 RCN3 RCSD1 RECK RENBP RERE RFTN1 RFTN2 RGL1 RGMA RGS16 RGS22 RGS3 RGS5 RGS6 RHBDL2 RHEX RHOD RHOJ RHOV RIN3 RIPOR1 RNASE1 RNF122 RNF128 RNF130 RNF141 RNF144A RNPC3 ROBO3 ROR1 ROR2 RORA RPL29 RPL36 RPS2 RPSA RPTN RRAD RRAS RRBP1 RTL5 RUNX1T1 S100A3 S100A4 S100A6 S1PR2 SACK1B SAMD4A SAMD9L SAMHD1 SAPCD1 SAV1 SCARA3 SCARA5 SCARF2 SCEL SCG2 SCMH1 SCN4B SCNN1B SCX SDC2 SDC3 SDC4 SDCBP SDK1 SDK2 SEC16B SEC23A SEC24D SECTM1 SELENOI SELENON SELL SEMA3A SEMA3B SEMA3D SEPTIN11 SEPTIN6 SERPINA12 SERPINA5 SERPINA9 SERPINB13 SERPINB2 SERPINB5 SERPINB7 SERPINB8 SERPINF1 SERPING1 SERPINH1 SESTD1 SETBP1 SFRP2 SFRP4 SGCB SGCD SGPL1 SGPP2 SH2B3 SH2D3C SH3BP5 SH3PXD2A SH3PXD2B SH3RF3 SH3TC1 SHANK3 SHC2 SHE SHISAL1 SHOX2 SIAE SIGLEC1 SIGLEC6 SIM1 SKAP1 SLC15A3 SLC16A2 SLC16A9 SLC17A7 SLC1A3 SLC28A3 SLC2A10 SLC2A3 SLC35F2 SLC38A10 SLC39A14 SLC40A1 SLC41A1 SLC41A2 SLC45A3 SLC46A1 SLC7A2 SLC8A1 SLCO1C1 SLCO2B1 SLFN11 SLFN5 SLIT2 SLIT3 SLITRK4 SLX9 SMIM10L3 SMOC2 SMPDL3A SMTNL2 SNED1 SOBP SOCS2 SOCS3 SOD3 SORBS3 SORD SOWAHB SOX13 SOX17 SP110 SPAG1 SPARC SPECC1 SPINK5 SPINT2 SPOCK1 SPON1 SPON2 SPP1 SPRED1 SPRR2E SPRY1 SPRY4 SPTBN1 SPTSSB SQLE SRGAP1 SRGN SRPX SRPX2 SSBP4 SSC5D SSPN ST3GAL2 ST3GAL4 STAB1 STAB2 STAC STARD13 STARD9 STEAP4 STING1 STK32B STMN3 STON1-GTF2A1L STX2 SULF1 SULF2 SV2B SVEP1 SYDE1 SYNE3 SYNGAP1 SYNGR2 SYNPO SYT11 SYTL4 TACC1 TACSTD2 TAF1D TAMALIN TBC1D16 TBC1D2B TBX15 TBX18 TBX2 TCF4 TCF7L1 TCF7L2 TCHH TCHHL1 TCIM TCIRG1 TCN2 TEAD2 TEC TENM1 TENT5A TG TGFB1 TGFB1I1 TGFB2 TGFB3 TGFBR1 TGFBR2 TGFBR3 TGM5 THBS1 THBS2 THBS3 THBS4 THEMIS2 THSD7A THY1 TIAM1 TIE1 TIMP1 TIMP2 TIMP3 TK2 TLCD3A TLN2 TLNRD1 TMC5 TMED7-TICAM2 TMEFF1 TMEM106A TMEM119 TMEM141 TMEM176A TMEM200A TMEM200B TMEM254 TMEM255A TMEM263 TMEM265 TMEM273 TMEM44 TMEM98 TMOD1 TMPRSS11F TMSB10 TMT1A TNC TNFAIP2 TNFRSF14 TNFRSF1B TNFRSF21 TNFSF12 TNMD TNS1 TNS2 TNS3 TNXB TOM1L1 TOX TP53I11 TP53I3 TPCN1 TPD52 TPM1 TPRG1 TPSAB1 TPSB2 TPST1 TPTEP2-CSNK1E TRAF5 TRAK2 TRAM2 TRANK1 TRIM22 TRIO TRIOBP TRIP10 TRO TRPM2 TSC22D2 TSHZ3 TSPAN11 TSPAN18 TSPAN4 TSPAN5 TSTD1 TTC28 TTN TUB TUBA1C TUBA4A TUBB1 TWIST1 TWIST2 TYMP UBA7 UBASH3B UBTD2 UCHL1 UCP2 USP54 UTP25 VASH1 VASN VCAN VEGFB VEGFC VGLL3 VIM VIT VMA22 VOPP1 VSIG10L2 VSIG4 VSTM4 VWC2 VWF WASF3 WDR6 WDR72 WDR74 WIPF1 XAF1 XPNPEP2 XYLB YJEFN3 ZBTB10 ZBTB20 ZBTB47 ZBTB5 ZCCHC24 ZDHHC13 ZDHHC14 ZDHHC23 ZEB1 ZEB2 ZFHX4 ZFP36 ZFPM2 ZFTA ZG16B ZHX2 ZKSCAN7 ZNF266 ZNF275 ZNF358 ZNF385D ZNF423 ZNF469 ZNF496 ZNF503 ZNF521 ZNF559 ZNF608 ZNF618 ZNF704 ZNF827 ZNF853 ZYX
Column: 10020_2025_1148_MOESM2_ESM.xlsx-Table_S2-Unnamed_5

Genes (1592): A2M A4GALT ABCA3 ABCA4 ABCA6 ABCA8 ABCA9 ABCB5 ABCC9 ABHD12B ABI3BP ABL1 ABLIM1 ABLIM3 ABTB3 ACACB ACAN ACAT2 ACE ACER3 ACOX2 ACP6 ACR ACSL1 ACSM5 ACTBL2 ACVRL1 ADA ADAM12 ADAM19 ADAM33 ADAMTS1 ADAMTS10 ADAMTS12 ADAMTS2 ADAMTS5 ADAMTS6 ADAMTS7 ADAMTS9 ADAMTSL4 ADCY1 ADCY5 ADGRA2 ADGRE5 ADGRF4 ADGRF5 ADH1A ADH1B ADH5 ADIPOQ ADRA2A ADRA2B AEBP1 AFAP1L1 AFF2 AFF3 AGAP1 AGPAT4 AGTR1 AHR AK4 AK7 AKAP12 AKNA AKR1B1 ALDH1A1 ALDH1L2 ALDOC ALPK3 AMOT AMOTL2 AMPH ANGPTL1 ANGPTL2 ANGPTL7 ANK1 ANK2 ANK3 ANKRD22 ANKRD6 ANOS1 ANPEP ANTXR1 ANTXR2 ANXA5 ANXA6 ANXA8 ANXA8L1 AOC3 AOX1 AP1M2 APBB1IP APLNR APOBEC3C APOL1 APOL2 APOL3 APOL6 APOLD1 AQP1 AQP9 AR ARAP1 ARAP2 ARAP3 ARHGAP18 ARHGAP21 ARHGAP22 ARHGAP4 ARHGAP40 ARHGAP45 ARHGAP6 ARHGAP9 ARHGEF10 ARHGEF17 ARHGEF2 ARHGEF25 ARHGEF28 ARHGEF40 ARHGEF6 ARID5A ARL4C ARL5A ARMCX1 ARMCX2 ARMCX3 ARPC1B ARSB ART4 ASAH2 ASAH2B ASPHD2 ASPN ASTL ATN1 ATOX1 ATP10A ATP13A4 ATP1B2 ATP2C2 ATP6V1C2 ATP7A ATP8B2 ATP8B4 AVPR1A AXL B3GALT5 BACE1 BAG2 BASP1 BATF3 BBOX1 BBS1 BCAR3 BCL2A1 BCL6B BCORL1 BGN BHMT2 BICC1 BIN1 BMERB1 BMP1 BNC2 BRI3BP BSN BST2 BTBD19 BTC BTNL9 C11orf96 C17orf58 C1QA C1QB C1QC C1QTNF1 C1QTNF2 C1QTNF3 C1QTNF5 C1R C1RL C1S C1orf116 C1orf210 C2 C3 C3orf52 C5orf46 CACNA1C CACNA1G CACNA2D4 CALD1 CALHM2 CALHM4 CALHM5 CALM3 CALN1 CALU CAMK1 CAPN2 CAPN5 CAPNS1 CARD11 CARD6 CASP14 CAVIN1 CAVIN2 CAVIN3 CBX6 CC2D2A CCDC102B CCDC136 CCDC149 CCDC28B CCDC57 CCDC69 CCDC71L CCDC80 CCDC92 CCL13 CCL21 CCL8 CCN1 CCN2 CCN4 CCN5 CCND2 CCSAP CD14 CD163 CD209 CD248 CD276 CD34 CD37 CD4 CD53 CD63 CD68 CD81 CD84 CD93 CD99 CD99L2 CDC25B CDH5 CDH6 CDK15 CDK7 CDKN1C CDS1 CDYL2 CEACAM5 CELF2 CENPU CEP112 CEP126 CEP170 CEP295NL CERCAM CERS3 CES1 CES5A CFB CFD CGNL1 CH25H CHAC1 CHD3 CHIT1 CHMP4C CHN2 CHRD CHRFAM7A CHST11 CHSY3 CIITA CILP CILP2 CKMT1A CKMT1B CLDN1 CLDN4 CLDN5 CLEC12A CLEC14A CLEC3B CLIC2 CLIC3 CLIP2 CLIP3 CLMP CLPX CLSTN3 CLU CLVS1 CMA1 CMBL CMKLR1 CMTM3 CNKSR2 CNRIP1 CNTLN CNTN3 CNTN4 CNTNAP1 COBL COCH COL11A1 COL12A1 COL13A1 COL14A1 COL15A1 COL16A1 COL1A1 COL1A2 COL3A1 COL4A1 COL4A2 COL4A4 COL5A1 COL5A2 COL6A1 COL6A2 COL6A3 COL6A5 COL6A6 COL8A2 COLEC12 COMP COQ2 CORO2B COTL1 COXFA4L2 CPE CPED1 CPNE2 CPNE8 CPQ CPZ CREB3L1 CREB3L2 CREB5 CRISPLD2 CRTC1 CRYL1 CSF1 CSGALNACT1 CSKMT CSRNP1 CSRNP3 CSTA CTHRC1 CTSG CTSK CTSL CTSO CTSS CTSZ CUEDC1 CWH43 CXCL12 CXCL9 CYBA CYBB CYBRD1 CYP2U1 CYP39A1 CYP4V2 CYS1 CYTH4 CYYR1 DAAM1 DAAM2 DAB2 DACH1 DACT1 DAGLA DAPP1 DBN1 DCHS1 DCLK1 DCLK2 DCN DCTN3 DDR2 DDT DDX31 DEFB1 DENND2A DENND2B DENND2C DENND5A DENND5B DEPP1 DGAT2 DHCR24 DHCR7 DHFR DIP2C DIXDC1 DKK2 DKK3 DLC1 DLG4 DLL4 DMPK DMXL2 DNAJC18 DNM1 DNMT3A DOCK11 DOCK2 DOK1 DOK2 DPEP2 DPP4 DPT DPYD DPYSL2 DPYSL3 DPYSL4 DSC1 DSE DSEL DSG1 DTX1 DTX3L DUSP8 DYNLL1 DYSF DZIP1 EBF1 EBF2 ECE1 ECM2 EDA2R EDNRB EEF1A2 EEF1AKMT4 EEIG2 EFEMP1 EFEMP2 EFHC2 EFHD2 EFNA3 EFNA4 EGLN2 EGLN3 EGR1 EHBP1L1 EHD2 EHD3 EIF2AK2 EIF4A2 ELAPOR2 ELK3 ELMO1 ELMOD1 ELN ELOVL1 ELOVL6 EMB EMID1 EMILIN1 EMILIN2 EMP3 EMX2 ENDOD1 ENDOU ENG ENPEP ENPP1 ENPP3 EPB41L1 EPB41L2 EPB41L3 EPB41L4B EPHA3 EPHB1 EPHB2 EPHX1 EPS8 ERG ESR1 ESRP1 ETS1 ETV5 ETV7 EVA1B EVC2 EXPH5 EYA4 F10 F13A1 FABP3 FABP9 FADS3 FAF1 FAM107A FAM114A1 FAM135A FAM149A FAM180A FAM180B FAM20A FAM20C FAM220A FAP FARP1 FASTKD4 FAT4 FBLN1 FBLN2 FBLN5 FBLN7 FBN1 FBXL7 FBXO17 FCGR2A FCGR2B FCGRT FERMT2 FERMT3 FES FEZ1 FGD5 FGF2 FGFR1 FGL2 FHIP1A FHL1 FIBIN FILIP1 FKBP10 FKBP9 FLNA FLNC FLOT1 FLOT2 FLT1 FLT4 FMNL1 FMNL3 FMOD FN1 FNDC1 FNDC3B FOXC2 FOXE1 FPR3 FSTL1 FSTL3 FTH1 FTL FUCA2 FUT4 FUT8 FXYD3 FYB1 FYN G0S2 GADD45B GALNT10 GALNT12 GALNT13 GALNT16 GALNT5 GALNT8 GASK1A GATA2 GBP1 GDE1 GDF10 GDF11 GDPD5 GFPT2 GFRA1 GFRA2 GGH GGT5 GGT6 GJA4 GJB5 GK GLI1 GLI2 GLIPR2 GLIS2 GLO1 GLRB GLT8D2 GNA12 GNAI2 GNG11 GNG2 GOLIM4 GOLM1 GPC3 GPHRB GPLD1 GPR183 GPRC5B GPRC5C GPRC5D GPX3 GPX8 GRAMD1A GRAMD1B GRAMD1C GRB10 GRHL1 GRIA3 GRID1 GRIN2A GSC GSDMD GSDME GSN GTF2F2 GUCY1A2 GUCY1B1 GXYLT2 GYPC H4C4 H4C6 HAND2 HAS2 HCLS1 HDAC9 HDC HECW1 HEG1 HELZ2 HEPH HEPHL1 HEYL HHIPL1 HIC1 HINT3 HLA-DMB HLA-DPA1 HLA-DPB1 HLX HMCN1 HMCN2 HMGCR HMGCS1 HNRNPA1L3 HOPX HOXA10 HOXB4 HRCT1 HS3ST4 HSD17B14 HSPA12B HSPB6 HSPB7 HSPG2 HTRA1 HTRA3 HVCN1 IARS2 ICAM1 IFFO1 IFI6 IFIT3 IGDCC4 IGF1 IGF2 IGFBP4 IGFBP5 IGFBP6 IGFBP7 IGFN1 IGSF10 IKBIP IKZF1 IL10RA IL17D IL17RD IL18 IL1R2 IL1RAPL1 IL1RN IL33R IL37 IL4R IL6ST ING1 INMT INPPL1 INSM1 IQCN IQSEC1 IRAG1 IRAK3 IRS1 ISG15 ISLR ITGA1 ITGA11 ITGA4 ITGA5 ITGA9 ITGAM ITGAX ITGB1BP1 ITGBL1 ITIH5 ITPKB ITPRIPL2 ITSN1 IVL JAM3 JAML JAZF1 JCAD JDP2 KANK2 KANK3 KATNAL1 KBTBD11 KCND1 KCND2 KCNJ8 KCNK1 KCNK7 KCNMB3 KCTD12 KCTD4 KCTD7 KDELR3 KDM8 KHDRBS3 KIAA1614 KIAA1755 KIF17 KIF21A KIF26A KIF5C KIF7 KIRREL1 KITLG KLC3 KLF2 KLF6 KLF7 KLF9 KRT23 KRT25 KRT26 KRT27 KRT28 KRT31 KRT32 KRT33A KRT33B KRT34 KRT35 KRT38 KRT39 KRT71 KRT74 KRT81 KRT82 KRT83 KRT85 KRT86 KRTAP1-1 KRTAP1-3 KRTAP1-5 KRTAP10-10 KRTAP10-11 KRTAP10-12 KRTAP10-2 KRTAP10-3 KRTAP10-5 KRTAP10-7 KRTAP10-9 KRTAP11-1 KRTAP12-1 KRTAP12-2 KRTAP16-1 KRTAP17-1 KRTAP19-1 KRTAP2-1 KRTAP2-2 KRTAP2-3 KRTAP2-4 KRTAP24-1 KRTAP26-1 KRTAP3-1 KRTAP3-2 KRTAP3-3 KRTAP4-1 KRTAP4-11 KRTAP4-12 KRTAP4-2 KRTAP4-3 KRTAP4-4 KRTAP4-5 KRTAP4-6 KRTAP4-7 KRTAP4-8 KRTAP4-9 KRTAP5-10 KRTAP5-2 KRTAP5-8 KRTAP9-2 KRTAP9-3 KRTAP9-4 KRTAP9-8 KRTAP9-9 KRTDAP LAIR1 LAMA2 LAMA4 LAMB2 LAMC1 LAMC2 LAMC3 LAPTM5 LASP1 LATS2 LCE1D LCE1E LCE2A LCE5A LCP2 LDB2 LGALS1 LGALS3BP LGALS7 LGALSL LGMN LGR5 LHCGR LHFPL2 LHFPL6 LIF LILRB4 LILRB5 LIMA1 LIMS2 LINGO4 LIPA LIPK LIX1L LMBRD2 LMO2 LMOD1 LNX1 LONRF3 LOX LOXL1 LOXL2 LOXL3 LOXL4 LPAR1 LPCAT1 LPIN2 LPL LRBA LRFN5 LRP1 LRP3 LRRC15 LRRC17 LRRC32 LRRC4C LRRC75A LRRC8E LRRK2 LRRN3 LRRN4CL LTBP1 LTBP3 LTBP4 LUM LVRN LY6D LY6G6D LYG2 LYL1 LYN LYPD2 LYPD6B LYVE1 LYZ MAB21L4 MACC1 MACROH2A2 MAFF MAGEH1 MAGI2 MAL MAL2 MAN1A1 MAN1C1 MAP1A MAP1B MAP1S MAP2 MAP3K12 MAP4K4 MAP7 MAP7D3 MARCO MARS2 MARVELD1 MASP1 MAST2 MBOAT2 MCAM MCRIP1 ME3 MEAF6 MED8 MEF2C MEF2D MEIS3 MEST MEX3B MFAP2 MFAP4 MFAP5 MFGE8 MFSD6 MICAL1 MITF MKX MME MMP16 MMP19 MMP2 MMP23B MMP9 MMRN1 MN1 MOB3A MOB3C MPDZ MPEG1 MPP7 MPZL3 MRC1 MRC2 MRGPRF MS4A2 MS4A7 MSMO1 MSRB3 MSX1 MT4 MTCL1 MUC15 MVP MXRA7 MXRA8 MYADM MYCT1 MYH10 MYL9 MYO15B MYO1C MYO1F MYO5B MYO7A MYOC MYOM1 NAA20 NBL1 NBPF1 NCF4 NCKAP1L NCKAP5L NCOA7 NDFIP2 NDN NEB NEBL NECTIN3 NECTIN4 NEDD9 NEGR1 NES NEXN NFATC1 NFATC4 NFIL3 NGEF NHERF2 NHSL2 NIBAN1 NID1 NID2 NINL NIPAL1 NIPSNAP3A NLRP3 NME1-NME2 NME4 NMNAT2 NNMT NOL4L NOS3 NOTCH4 NOVA1 NPDC1 NPR1 NR1H3 NR2F2 NR4A3 NREP NRP1 NRP2 NRROS NRXN2 NT5E NTRK2 NTS NUMBL NXPH3 OAF OCIAD2 OCLN OLFML1 OLFML2B OLFML3 OPRL1 ORAI2 ORMDL2 OSBPL6 OSR1 OSR2 OXCT1 P3H1 P3H3 PACS2 PADI3 PALD1 PALLD PALM PALM2AKAP2 PAM PAPSS2 PARD3B PARM1 PARP10 PARP14 PARVA PCDH12 PCDH18 PCDHB12 PCDHB7 PCDHGC3 PCGF2 PCOLCE PCOLCE2 PCSK5 PDCD1LG2 PDE10A PDE1A PDE3A PDE3B PDE4A PDE4DIP PDE7B PDGFC PDGFD PDGFRA PDGFRB PDGFRL PDLIM7 PDPN PDZK1IP1 PDZRN3 PEAK1 PEAR1 PELI2 PERP PGAP6 PGGHG PGLYRP3 PGLYRP4 PGPEP1 PHACTR1 PHACTR2 PHC1 PHF19 PHLDB1 PI16 PID1 PIEZO2 PIK3CD PIK3CG PIK3R1 PIK3R5 PIP4K2A PIP5K1C PITPNC1 PIWIL4 PKD1L2 PKD2 PKDCC PKHD1L1 PKN1 PLA2G3 PLA2G4E PLA2G7 PLAC9 PLAUR PLBD2 PLCB2 PLCE1 PLCL1 PLCL2 PLEK PLEKHA1 PLEKHA4 PLEKHA6 PLEKHG2 PLEKHO1 PLIN1 PLIN3 PLPP3 PLSCR4 PLTP PLXDC1 PLXND1 PMEPA1 PNMA1 PODN POF1B POFUT2 POSTN PPCS PPDPF PPFIA2 PPM1H PPM1M PPP1R12B PPP1R14C PPP1R16B PPP1R18 PPP1R9B PRAF2 PRDM6 PRDM8 PRELP PREX1 PRG4 PRICKLE2 PRKG1 PRKG2 PRLR PROX1 PRPH PRR5 PRR9 PRRG3 PRRT2 PRRX1 PRSS12 PRSS3 PRTFDC1 PRUNE2 PSCA PSD3 PTGDS PTGER4 PTGFR PTGIS PTH1R PTN PTPN18 PTPN3 PTPN7 PTPRC PTPRG PTPRM PTPRS PXDC1 PXDN PXN PYCR1 PYDC1 RAB11A RAB11FIP2 RAB31 RAB32 RAB3B RAB3IL1 RAB3IP RAB44 RAB6B RAC2 RADIL RAI2 RAPGEF3 RAPGEF4 RASA3 RASGRP1 RASL11A RASSF2 RASSF8 RBMS3 RBP1 RBPMS RCN1 RCN3 RCSD1 RECK RENBP RERE RFTN1 RFTN2 RGL1 RGMA RGS16 RGS22 RGS3 RGS5 RGS6 RHBDL2 RHEX RHOD RHOJ RHOV RIN3 RIPOR1 RNASE1 RNF122 RNF128 RNF130 RNF141 RNF144A RNPC3 ROBO3 ROR1 ROR2 RORA RPL29 RPL36 RPS2 RPSA RPTN RRAD RRAS RRBP1 RTL5 RUNX1T1 S100A3 S100A4 S100A6 S1PR2 SACK1B SAMD4A SAMD9L SAMHD1 SAPCD1 SAV1 SCARA3 SCARA5 SCARF2 SCEL SCG2 SCMH1 SCN4B SCNN1B SCX SDC2 SDC3 SDC4 SDCBP SDK1 SDK2 SEC16B SEC23A SEC24D SECTM1 SELENOI SELENON SELL SEMA3A SEMA3B SEMA3D SEPTIN11 SEPTIN6 SERPINA12 SERPINA5 SERPINA9 SERPINB13 SERPINB2 SERPINB5 SERPINB7 SERPINB8 SERPINF1 SERPING1 SERPINH1 SESTD1 SETBP1 SFRP2 SFRP4 SGCB SGCD SGPL1 SGPP2 SH2B3 SH2D3C SH3BP5 SH3PXD2A SH3PXD2B SH3RF3 SH3TC1 SHANK3 SHC2 SHE SHISAL1 SHOX2 SIAE SIGLEC1 SIGLEC6 SIM1 SKAP1 SLC15A3 SLC16A2 SLC16A9 SLC17A7 SLC1A3 SLC28A3 SLC2A10 SLC2A3 SLC35F2 SLC38A10 SLC39A14 SLC40A1 SLC41A1 SLC41A2 SLC45A3 SLC46A1 SLC7A2 SLC8A1 SLCO1C1 SLCO2B1 SLFN11 SLFN5 SLIT2 SLIT3 SLITRK4 SLX9 SMOC2 SMPDL3A SMTNL2 SNED1 SOBP SOCS2 SOCS3 SOD3 SORBS3 SORD SOWAHB SOX13 SOX17 SP110 SPAG1 SPARC SPECC1 SPINK5 SPINT2 SPOCK1 SPON1 SPON2 SPP1 SPRED1 SPRR2E SPRY1 SPRY4 SPTBN1 SPTSSB SQLE SRGAP1 SRGN SRPX SRPX2 SSBP4 SSC5D SSPN ST3GAL2 ST3GAL4 STAB1 STAB2 STAC STARD13 STARD9 STEAP4 STING1 STK32B STMN3 STON1-GTF2A1L STX2 SULF1 SULF2 SV2B SVEP1 SYDE1 SYNE3 SYNGAP1 SYNGR2 SYNPO SYT11 SYTL4 TACC1 TACSTD2 TAF1D TAMALIN TBC1D16 TBC1D2B TBX15 TBX18 TBX2 TCF4 TCF7L1 TCF7L2 TCHH TCHHL1 TCIM TCIRG1 TCN2 TEAD2 TEC TENM1 TENT5A TG TGFB1 TGFB1I1 TGFB2 TGFB3 TGFBR1 TGFBR2 TGFBR3 TGM5 THBS1 THBS2 THBS3 THBS4 THEMIS2 THSD7A THY1 TIAM1 TIE1 TIMP1 TIMP2 TIMP3 TK2 TLCD3A TLN2 TLNRD1 TMC5 TMED7-TICAM2 TMEFF1 TMEM106A TMEM119 TMEM141 TMEM176A TMEM200A TMEM200B TMEM254 TMEM255A TMEM263 TMEM265 TMEM273 TMEM44 TMEM98 TMOD1 TMPRSS11F TMSB10 TMT1A TNC TNFAIP2 TNFRSF14 TNFRSF1B TNFRSF21 TNFSF12 TNMD TNS1 TNS2 TNS3 TNXB TOM1L1 TOX TP53I11 TP53I3 TPCN1 TPD52 TPM1 TPRG1 TPSAB1 TPSB2 TPST1 TPTEP2-CSNK1E TRAF5 TRAK2 TRAM2 TRANK1 TRIM22 TRIO TRIOBP TRIP10 TRO TRPM2 TSC22D2 TSHZ3 TSPAN11 TSPAN18 TSPAN4 TSPAN5 TSTD1 TTC28 TTN TUB TUBA1C TUBA4A TUBB1 TWIST1 TWIST2 TYMP UBA7 UBASH3B UBTD2 UCHL1 UCP2 USP54 UTP25 VASH1 VASN VCAN VEGFB VEGFC VGLL3 VIM VIT VMA22 VOPP1 VSIG10L2 VSIG4 VSTM4 VWC2 VWF WASF3 WDR6 WDR72 WDR74 WIPF1 XAF1 XPNPEP2 XYLB YJEFN3 ZBTB10 ZBTB20 ZBTB47 ZBTB5 ZCCHC24 ZDHHC13 ZDHHC14 ZDHHC23 ZEB1 ZEB2 ZFHX4 ZFP36 ZFPM2 ZFTA ZG16B ZHX2 ZKSCAN7 ZNF266 ZNF275 ZNF358 ZNF385D ZNF423 ZNF469 ZNF496 ZNF503 ZNF521 ZNF559 ZNF608 ZNF618 ZNF704 ZNF827 ZNF853 ZYX
Column: 10020_2025_1148_MOESM2_ESM.xlsx-Table_S2-Unnamed_6

Paper: PMC11900654 (part 1 of 3)
